Paper: PMC11978809
Source: Rummagene, which extracts columns of genes from supplementary tables. Genes are given as human symbols even where the study used another organism, and not in the table's order.

Column: 41467_2025_58511_MOESM1_ESM.pdf-8-Feature_gene
Genes (17): ACKR1, CCL14, CCL19, CCL21, CLDN5, ESM1, FLT1, JAG2, KDR, MUSTN1, PLN, RERGL, SELE, SELP, SEMA3G, TSPAN7, VEGFC

Column: 41467_2025_58511_MOESM1_ESM.pdf-9-Unnamed_0
Genes (26): ACKR1, ADAMTS9, AKR1C3, CAVIN2, CCL14, CLDN5, CPXM2, DIPK2B, ECSCR, EDN1, ENPP2, ERG, IL33, JAM2, LIFR, NOSTRIN, NRN1, NUAK1, OLFM1, PALMD, RAMP3, SELE, SELP, TSPAN7, VWF, ZNF385D

Column: 41467_2025_58511_MOESM1_ESM.pdf-10-Unnamed_0
Genes (18): ABCC9, CCL19, CCL21, CXCL9, FGF7, FMOD, GGT5, GPX3, ID4, KCNJ8, LMOD1, MT1M, OLFML2B, RARRES2, STEAP4, SYNPO2, TNC, UBD
